Gene lists read by software from the paper's tables and supplementary files (Rummagene). Names were converted to human gene symbols, whatever the organism studied; row order is not kept.

Genes (5): ADNP, DHCR7, MECP2, SHANK3, UBE3A
Column: brainsci-15-00853.nxml-Table_1-Gene_Protein_Involvement

Paper: PMC12384317
